Source: Rummagene, which extracts columns of genes from supplementary tables. Genes are given as human symbols even where the study used another organism, and not in the table's order.

Genes (7): AKT1, CDKN1A, CDKN1B, FOXQ1, GAPDH, MYC, SMUG1
Column: cm9-138-2640-s001.docx-0-Gene

Paper: PMC12537221
